Paper: PMC11580246
Gene lists read by software from the paper's tables and supplementary files (Rummagene). Names were converted to human gene symbols, whatever the organism studied; row order is not kept.

Column: jitc-12-11-s004.pdf-1-GM-CSF_1
Genes (13): CCL2, CCL5, CXCL1, CXCL10, CXCL9, IL10, IL13, IL17A, IL17F, IL2, IL4, IL5, IL6
